Paper: PMC3727976
Gene lists read by software from the paper's tables and supplementary files (Rummagene). Names were converted to human gene symbols, whatever the organism studied; row order is not kept.

Column: 1471-2148-13-150-S2.xlsx-Supplementary_Table_2-Gene
Caption: The top 0.1% **2**  Additional file 2: Table S2Basic annotation of the genes overlapping the top 0.1% windows identified in this study. The annotations were obtained with the DAVID database. The table reports the gene, the gene name, chromosome location, statistical tests for which the gene is an outlier, other references that have reported signatures of selection in the relevant genes, disease class for which genetic associations have been reported, OMIM_disease, KEGG pathway and GOTERM Biological Pathway  Click here for file
Genes (396): DNAH1 FOXP1 OR11A1 MTNR1A PLIN5 CEP112 PXMP2 NDUFV3 SLC9A5 VWA1 INPP4B HIPK2 ARHGAP24 EPS15 CHODL GAREM2 GNPDA1 POLE2 EFNA1 SLC6A15 MROH9 POMGNT1 LRRC37A ART3 CGB5 PTPRD TWIST1 VPS13B MYBL1 DNAH10 HMCN1 OXCT1 UNC80 SNTG2 ACER1 AGAP1 OR2M2 CCDC138 HNRNPU ROR1 IPMK BCAS3 SPATC1 ITGA11 NTM DAPK2 EPN2 SULT1C2 MAN1A1 SV2B TMTC2 APTX ABCC11 RBP2 CIC TMPRSS13 RAD51B GAS6 OR3A2 GLRB CAPN3 CLEC6A PLIN4 ZNF670 UQCRH NUP42 CADM2 HDGFL2 IFNL1 LILRA3 TMEM192 CDH13 FSTL5 CELSR1 NCAM2 MSGN1 COMMD9 GLI2 FEM1B COXFA4L3 TPK1 ZNF443 XIRP2 SPPL2C ZNF175 CRHR1 INTS7 RXFP1 SPMIP3 ADAP2 MATCAP1 PRR5L ACSM6 GNAL AKAP7 ABAT GABRR1 LENEP PRAMEF2 RAD54L GANC TTC5 WFDC8 PAX2 FAS MYO3A UAP1L1 INPP5A PRKG1 GPAA1 KCNQ3 TUSC3 VPS45 KIF3C HNRNPH1 CNTN4 TULP4 POLE CHD2 COX20 MUC2 DAPL1 CSMD1 RASA3 TNIK SPAG16 CTTNBP2 DCC TMEM33 MRPS22 NSUN4 NEK1 CACNA2D3 RFX1 COX4I2 KCNIP4 FNDC11 ATP13A3 BIRC2 DHRS4 EFNA3 ZPLD1 NUDCD3 WDR4 MSH3 HSF4 PEX5 ADH7 WWC2 RAB27B GSTT2B CGB2 AKAP8 OPLAH ORC2 OVCH1 SNRPN OCA2 PFKP ASTN1 AGTPBP1 LONP2 EDAR ZNF616 RANBP2 TOLLIP BTBD8 CLCN7 ATRN OR11H4 NXNL2 TMEM278 STAC SLC39A8 KCNE4 EXOC3L1 CYRIB MGST3 TDP1 ARID1A NME7 FLAD1 BABAM2 MYH15 CTDSPL LRFN1 CYC1 MORC3 LRP1B FBXL22 LARP4B VPS37C VCPIP1 EPPIN ERC1 SLC44A5 OR14A16 GSR SYT7 FN1 WDFY4 LURAP1 PREP RAB10 CCNG2 TMEM123 CTCF ZBTB20 TBC1D5 PTPRK DEPTOR HSF1 ADAM15 PHACTR1 LHX8 DNAH6 ARHGAP39 RUNX1T1 WWOX B3GNT5 KLHL3 ULK4 CNTNAP5 APOL4 CSNK1D NUDC TMEM168 TUBA3D TMEM117 ERF MRPL38 SMIM12 ARHGAP11B FHOD1 AKAP8L ACTN1 NRG1 NLRP1 CYTIP JUP LRRC41 BOP1 TRPC7 MGMT OARD1 PTK6 PLEKHG4B OR52A1 NAALADL2 AGBL4 GUCY2C RNF14 EMCN ELMO3 CCNL2 SMC6 ZNF709 PIGV SLC66A2 MMP26 VWA8 ARMC9 MLLT10 PPEF2 PCDH15 KANK1 LIMS1 SLC27A6 SLC44A1 DEFB112 NOL3 TAFA5 PHKB MITF GCC2 HERC1 OR51V1 SGCZ ITGAM STK35 EIF1 TRMU OR3A1 ABCC6 HELZ2 USP20 FBXO4 SIAH1 MRPS11 UFM1 BBX COPB2 MAPT SIGLECL1 PCGF5 AURKAIP1 MME GOLIM4 AMPD3 SLC30A9 SULT1C4 SPTLC2 TREML1 PPDPF CTSE PACS2 SGK3 ZNF121 EXOC6B THSD7B TMEM208 ZPBP STPG2 USP3 MZT2A AKR1C1 CHFR NSUN2 LILRB2 TRIM65 MSR1 EHMT1 ZNF254 PARD3B GP5 BRF1 RNF135 NETO2 NFYA VRK1 MYOM2 RNF213 TH CKS1B CNTNAP2 LTBP1 KANSL1 MFAP3 GRIK3 TMEM135 MAN1B1 ZNF695 OR52R1 TRAPPC9 TRPM1 ERBB4 SRMS DOK5 PDCD7 LRRK2 HBG2 SRGAP3 TMED2 ZNF605 GPR158 ZNF704 UBXN8 TYW1 CXCL11 GALNT9 PXDC1 CADPS SPNS2 CLDN16 CWC27 ASXL2 MCF2L2 CCSER1 FMN2 MFAP5 DTWD2 AADACL4 SLC37A1 BTNL2 CDH7 SLC35F3 ZNF804B PRR16 ADAMTS6 SYT3 FNBP1 SPAG6 ZBTB8A OR6F1 E2F4 KCNB2 TPTE SHC3 HBE1 HNRNPCL1 CTIF KCNT2 BEST3 ADGRB3 EXOSC4 INS-IGF2

Column: 1471-2148-13-150.nxml--Gene
Caption: Table **1**  Pigmentation genes that are outliers based on the empirical distribution of different tests of positive selectionTop 0.1%EDARCHBMITFCHB/CHS/JPTATRNOCA2TRPM1CHSTHKLHL7CHB/CHSTMEM33Top 1%PMEL (SILV)BNC2EGFRLYSTDCTOPRM1JPTTYRP1MC1RMLPHADAM17CTSDPDIA6
Genes (19): TMEM33 LYST EDAR PDIA6 ADAM17 OCA2 TRPM1 DCT EGFR MITF KLHL7 BNC2 MC1R TYRP1 MLPH ATRN OPRM1 CTSD TH
